Gene lists read by software from the paper's tables and supplementary files (Rummagene). Names were converted to human gene symbols, whatever the organism studied; row order is not kept.

Genes (32): VEGFA, HAUS8, SEMA3C, COL23A1, PPARG, ABO, RSPO3, MYEOV, BCL2, MAP3K1, KCNJ2, COBLL1, LRRC8C, ITPR2, ABHD15, ABCA1, CCDC92, NKX2-6, LHX2, IRX1, EMILIN2, STXBP6, TSHZ2, FAM13A, PLXND1, CYTL1, STC2, HMGA1, CMIP, LYPLAL1, ESR1, SNX10
Column: 231.nxml--Nearest_gene
Caption: MAP3K1, COBLL1, RSPO3, and VEGFA, among others. We also detected numerous novel G×S interactions (**Table 1**)  G×S interactions inferred through sex-specific window variancesABOLRRC8CCOL23A1VEGFARSPO3COBLL1LYPLAL1HMGA1CCDC92CMIPADAMTS9-AS2LOC728012PLXND1SNX10LOC645434MAP3K1ITPR2EMILIN2NKX2-6LOC284688FAM13AMYEOVTSHZ2MIR5694HAUS8CYTL1KCNJ2PPARGSTC2ABCA1BCL2ABHD15LHX2ESR1SEMA3CIRX1STXBP6

Paper: PMC7198271
